Gene lists read by software from the paper's tables and supplementary files (Rummagene). Names were converted to human gene symbols, whatever the organism studied; row order is not kept.

Genes (1533): PSD4 AZIN1 CYC1 HADH AMFR ITGBL1 ETFDH NCAPD2 HDAC6 SPOPL RRP8 YBX1 DIMT1 B3GALNT2 TIMM9 QTRT2 ULK3 TMED2 GALNT4 COQ3 EIF3G SYDE2 MCM7 SLC16A4 TGFBR2 POLR3A NDUFV1 METTL18 LRP8 SNX5 OST4 CES1 PDE8B EIF4E1B SLC16A6 REV1 TRIP11 COX5A TIMP4 DDX6 UFD1 MAP1LC3C POLR2F SLC41A3 ATP6V0E2 PIGQ OXCT2 SMARCA4 RNF175 HSD17B3 ASRGL1 PCSK2 AHCYL1 ENTPD6 GDE1 LEMD3 BANF2 HECTD1 DAG1 KLF12 RALB YIPF6 DCAKD MMAA ZNF831 POLR2I FBP1 PNO1 SLC35B2 GOLIM4 SDHC NPR1 GRIFIN OGDHL AKIRIN1 UBA52 ACAP3 SHLD3 TRIM3 COA7 PATJ LTBP4 BPIFC TMEM68 PLBD1 CCDC136 NPDC1 MPHOSPH10 SRPRA COPS6 TMEM165 PHGDH RYR3 BEST3 CNDP1 EXOSC1 FRS2 SRSF9 CCT2 NMD3 PLA2G1B ALG3 TYR TMEM147 THADA TMEM185A DDX10 PDIA5 MIPEP SLITRK2 PLCB1 RBM22 GTF2B NTRK1 BBC3 TPM2 MLLT6 TSR1 RHOG MARK1 MUC12 CAMK2B HINFP DLST EPS8L3 LPGAT1 ATG5 MLF1 DNAJC12 ZFP36L2 ATG7 HRNR ARID1A FBXL2 YWHAE PGA5 CAMKK2 SLC16A9 NFE2 SPNS3 NLN CHMP3 LMBR1 ST7L SLC35B4 LMAN2 NUP85 PJA2 CDCP2 MYH6 HDDC3 UQCRB CFP FBXW7 AXL CCDC97 SLIRP ADRM1 WBP2NL COA1 ATP6V1A KCTD2 GCHFR FADS3 LAMB4 PIGA TECTA LOC102724652 RER1 CKMT1B ZIM3 GLIS2 CTDNEP1 PDIA3 MSI2 DYRK4 ABCD4 ERP44 XBP1 TBC1D8 MRPL39 LYPLA2 SARDH PIN1 PSMB2 ITFG1 SYT13 WARS1 CAV2 ABCC10 UPRT CTNNAL1 MYL12A NARS2 PRPS1L1 TRIM23 EMC8 PKNOX2 COPA PPP1R3C CPVL GYS2 PRPF6 CISD2 SNRNP200 OAZ2 ZDHHC5 ATP13A1 SIN3A SFTPD YIPF7 CAMTA1 SPCS1 ADHFE1 CNOT1 MRPL50 PLIN4 SPCS3 ANXA6 PNMT CAND2 SDHA PCCA TNNT3 HNRNPA0 PRPF19 RPS27A SLC39A2 FKBP8 KIFC1 CDK5RAP1 MTCH1 TPT1 KRT3 CGN PRELID1 CPN2 GOLT1A TGDS DNAJC10 DTYMK HEXD NOTCH3 TTC7A PABPC1L2A TBC1D25 BACE1 PAM CRLS1 SLC6A9 RNF112 PMPCB ATP9A PRMT5 GBA2 PARS2 BSG PRKAG3 RBM25 ALDH4A1 XRN2 UQCRC2 SEC23B EIF5A FKBP11 DHRS1 EDF1 PRKCH ZMIZ2 ATP4A ALKBH7 AEBP1 BNIP3L PSMC1 STK32A SIGMAR1 GTF3C1 SLC25A13 CHIC2 HUWE1 DDX60L DEPDC5 SLC33A1 LSG1 PICALM ATP4B GNAT3 COX4I2 IARS1 TBC1D3E SCARB1 FLAD1 MPPED1 RIOK1 ATP6V1B2 GMPR RHCE CMTR1 SERF2 ATF7-NPFF PSMD13 DDX18 RPLP2 XRN1 RHEBL1 THSD7B APLP1 DLD CPT2 ZMPSTE24 BCAP29 ITPKB ALDOA PRICKLE2 LAMC1 BBX SCCPDH APEH GNA14 TRAPPC1 NUCLEOLIN ATP6V0B CNOT4 PPP1R3G SLC7A9 EED PTPN20 TXN2 UNK KIRREL3 TOMM7 ELN SHH PPA2 RPLP0 ZCCHC13 SLC12A9 SLC15A4 ITGB4 ACTR3C CLTCL1 UNC50 AAMP ATP13A2 HK3 NDUFB3 CRIP2 SLC38A12 PITHD1 EEF1A1 EMC1 PAK2 NCLN TLN1 SLC25A33 STAMBP SNRPD1 RPN1 WWP2 UBQLNL ACP4 CNN1 HECTD3 PSMC2 CRKL PLXNB3 NUDT11 MCFD2 HSPD1 RMDN3 TMED8 DARS1 ATP5MC3 MED6 GCN1 LSM8 HDLBP WARS2 SPOCK1 MAX PPM1D CTSZ MAN1B1 HNRNPK CTNNA3 PRKAR2A ACSL3 NPHS1 LUC7L3 GPD2 ABCD2 SPAG6 TCHH MIMS1 SGCB SF1 TMEM258 ATP6V0C MRPL36 ACAT2 UGP2 TTR PEF1 SGMS2 ABCB6 TMED9 NOP9 OSGEPL1 TXNL4B CST6 EMC4 GOLPH3L ECEL1 FRMD8 SENP7 DNAH10 ARFIP1 MAGT1 APRT SLC37A1 POLR3B NENF TECPR2 PSMB4 SELENOI PSMD6 CPNE1 LPCAT3 QSOX2 GPX2 EIF3CL HIBCH SPEG CDC50B MCCC2 COG3 MRPL23 TMEM234 PSMD2 LEF1 MCM2 MYRF PFN4 SLC25A3 MKNK1 TNS4 GEMIN7 HMGA2 C1QTNF9 BCS1L PPIC ACSF2 FA2H KLRF2 FKBP15 SCAP ATG101 NSRP1 ALDH7A1 TCTN1 NDUFV2 RBM23 SLC31A1 NDUFB10 CTH LAMA2 DPP7 PIP4P2 ARPC4 IDH3B NDUFB8 KCNU1 TRAPPC8 UQCRFS1 UBE2NL MARCO CAMKMT GUCA1C TIMM17A RGPD4 SHMT2 ING2 PHB1 DAPK3 PGLS NXNL1 PIGB TMA7 PET100 NDUFA12 SEC61A1 ACO2 PSPH SEC62 SNRNP27 PPP2R5D SEL1L3 SLC66A2 RPL37 CNEP1R1 PLBD2 SLC30A6 UNC45A TLDC2 NSUN2 PRDX6 UTP14C HNF4G FAF1 EIF3A MRPL11 L1CAM PRAF2 PAICS RBM14-RBM4 GTPBP1 NUCB1 PHKB SSR2 GYG1 ASMT PURG ENDOV NOB1 GALNT7 TMED1 TXN SSR3 CKAP5 CLTB TENT5D SEC24D ATP5F1C SLC12A6 RIOK2 GOLGB1 SERP1 SEC63 MPDU1 TMCO1 RBM38 CCT5 C1QBP PLOD2 SLC39A13 XPO1 PCCB ARHGEF25 MARS1 ENDOU TIAL1 KHDRBS3 HSF2 CPT1B GNB3 CLPTM1L TNPO2 TECPR1 DPY30 GPD1L SNX1 TFAP4 FES EXOSC3 SSR1 ANTKMT RACK1 MKRN3 NMRK1 SLCO5A1 SEC61B FBXO32 PYGB EAPP CCT3 COG1 SLC7A6OS NDEL1 ATP6V1D RDX FNBP1L HRC SNAP29 HM13 TPRA1 TTC27 FARS2 UCKL1 GALNTL6 SLC35A2 ELL TAGLN2 CWC15 ARFGAP3 CHMP1B PAFAH1B1 GFPT1 SARAF SLC20A2 SETBP1 NDUFB5 BICD1 ADCY1 PRTFDC1 NDNF PNP TRAPPC11 THOC7 TMEM167B ENO2 PFKFB1 POP7 TMEM38B SDHB PSAT1 PLEKHH3 NUP210L TACO1 PDCD6IP JPH4 PSMB1 NR1H3 PCNA CASP8 UBASH3A SELENOT KCNB2 ECHS1 SPATS2L PHYKPL PDGFA FNIP1 KIF5C EIF4ENIF1 GLA ABCB10 YARS1 NDUFA5 MBTPS2 COL15A1 DNASE2 EHHADH ME2 TAT EFTUD2 UBE2H FKBP1B ZFP36 ALDH3B2 CLCN5 KDELR3 WNK3 DES NDUFS5 CYB5R2 CS ZNF827 CCS ASIC5 CA4 ENTHD1 ELOB UHMK1 SRSF3 GTPBP6 HTR5A PUM1 MUC16 NEDD4 ANGPTL7 PTGES3L IVNS1ABP MCM6 MOB2 RAB2B DAD1 GFM1 MDH2 ARPC2 SELENOF VMA21 GNAL ZRANB2 DHTKD1 NONO SNRPD2 SDHAF4 UGT3A2 MAP3K12 ACP1 RNASEK CHADL VDAC1 COX17 WDR43 PTPRN2 CLEC12B RP2 KLHDC3 UBXN2A EIF2A MEGF6 PCSK7 SGK1 MAT1A ENPP7 NDUFA2 ACSL5 GAB4 UNC13B COPZ2 TAF10 SLC13A4 GTF2F2 ADGRV1 GANC RBFOX3 PRDX4 UBE2D1 BRK1 TBCC FH TENT2 ATP5IF1 SLC8A1 SUCLA2 TMEM120A CRTC2 RRM2B YIPF2 MED20 KCTD20 ABHD12B ZCCHC8 SFRP2 EIF4A1 MBNL2 ABCG8 CAPZA3 LRP10 INSR ELOC BCAS3 RPLP1 MDN1 UBE2G1 TSLIG1 PPIAL4F GATB SLC35F4 TNNI1 CERCAM MRPS14 SUN3 RAD23A ATP2C2 PRODH XPR1 SLC6A17 BOLA1 TRMT13 STAR ADAD1 HSCB UGT3A1 TTC31 CIAPIN1 HACL1 SLC29A2 PYM1 PSMD7 PKP3 SLC52A2 CNOT9 DEGS1 TFPI TNFAIP3 STK40 TMX4 KLF14 FAXC TMED10 RAPSN SERBP1 CPAP FLNB PNPLA6 EP300 SPSB2 ROGDI IGF2BP1 DPP9 REEP6 SNRPF MYO1C TUBA3C NDUFB4 USP11 HNRNPM TPR CHMP4A SPEN MTRR EVI5L BCAT2 TMEM184C MGMT TNNT1 PTPRJ ABCF2 GLUL GLRX3 MMADHC RIDA PLAA PRELID2 LMAN1L EPC2 KXD1 HSD17B10 LEPROT VPS35 PDHA2 RSL1D1 LPIN1 PPP1CC PNPLA1 NOP10 CTSB MMUT SLC10A5 CLASRP POLQ NUTF2 RANBP6 UBD VPS25 NAPB NOP56 GLIPR1L2 GSPT1 AGR3 MRPS21 ASPHD1 SND1 DDX46 BRIX1 CYB5B ZYG11A GSTM2 CASQ2 RAB7A PSMA3 MBOAT4 RAB1B ADIPOR2 CTPS2 PTCHD4 H2AZ1 GDI2 KIF1A PER1 PPTC7 NDUFB9 FOXM1 PSMA4 SAR1A BLTP2 METTL13 TPI1 PRKCSH MYL2 SLC39A11 CWC27 ENSA NASP SNRPC UBE2V2 SARS2 CALML3 ATP2A1 RRAGD GABARAPL2 CREB3L4 CREB3L1 CDC34 UFM1 PSMD12 SLC30A10 GPAT3 TIMM23B EMC3 LIMD1 GLRB CDC42 SLC25A4 TIMM8B GPI USP13 GALT GLG1 OLA1 CLPP PPP2R1B HSH2D SBSN PCK1 TIMMDC1 STEEP1 ATP5F1D PHACTR3 MTMR4 NDUFS4 PTCH2 SFTPA2 COA8 PSMC3 SPARCL1 G3BP1 OTOL1 TRIM59 CTSS SDF2L1 DNAJB9 SLC12A8 DDX4 POLR1D DCUN1D1 MUC4 SLC35F6 DDX5 PLB1 IREB2 ADSS2 TKTL1 PPP2CB AKR1C3 MTHFR DDRGK1 IFI30 SNX9 NXF2 TBC1D2B FBXO45 ZFPL1 KIDINS220 VASP PSAPL1 THOC2 CNIH4 FAH SCPEP1 GDF5 SGPL1 SNRPD3 EIF1AX CSNK1E VASN MEP1B ANP32D BCL2L1 TREH MAGIX LAP3 JAGN1 DENND6A POMGNT1 UNC119B TM9SF3 P3H3 ADK NDUFAB1 SPTA1 PTPRA POR EIF2S1 TPRX1 RASA1 ATP10A NADK2 ITGB1BP2 RAN DNAJA4 CDNF SYF2 ZNF277 FRK SLC3A2 AQR RBM3 UBE2G2 LMNB2 CELF6 DDOST SRPRB SGCE BCHE DND1 CALR3 LIAS HSPA9 RAP1GAP2 PIGK UBE2J2 ALDH6A1 UQCRHL UGCG RRP12 CCKBR SLC17A4 RRAS2 IDH3A PEBP4 ATP6AP2 NOVA1 ETF1 PGM2L1 FAAH2 AMT IDH2 MTIF2 SPCS2 STON1 FAM3D EIF2AK2 ZNF622 MXD3 CLEC4G GLRX2 UBAP2L CCT4 SCD5 QARS1 PITPNA SPDEF DPH3 RCC1L DSTN RCN3 CDS1 PPP1CB SLC19A1 GPR156 RPA2 BOC SLC5A3 TMEM98 EIF5 PDHB NEFH FDX1 NDOR1 NUP153 LSM10 LMNTD1 TM9SF4 HNRNPUL2 DOHH TPST2 SRPK2 SYVN1 PCYT2 RBX1 TMEM39B ATP5MGL UBL3 NEMP2 CDIPT PLPP3 SGTB FUNDC2 P4HB SSNA1 EIF4H NCOA5 ACTR1B ARIH2 ALDOB NDUFB11 KDM4F ANKRD13C ACADS SUCLG2 PIGL ASCC1 TXNL1 DYNLL1 NUAK2 PRPF38B GAPVD1 CD109 TCP11X2 ATP6V0D2 LSAMP TYRP1 ATP6V1B1 MRPL3 ZMAT2 AIFM1 NFKBID TALDO1 CALCR PPIE NOP58 PRKX HACD1 NAA15 BCKDHB LCLAT1 NCBP2L G6PD ITGA2B KBTBD4 LIG4 PPM1G NSA2 WDR44 DHRSX PAPLN NDUFS2 CANT1 STRIP1 TRUB1 GRPEL2 PPP6R3 KCNK7 MCOLN2 ACAD9 PRKD1 GALNT14 KLHL18 ROMO1 HPD P4HA2 RPN2 UBA7 BTF3 MAPKAPK2 TRNT1 ATP5F1A MTMR2 CSTF3 ADCY9 SMAD4 ELOVL6 MAEA GLIPR2 POTEB ZFYVE28 GTPBP4 IGSF10 LPO PSME2 FKBP2 DERL1 MOXD1 EMC10 CCNA2 LARP1 EIF4A3 GMFB MRPS33 CCT6B DENND4A PSMD3 ERCC6L MMGT1 TECRL APMAP DLAT MEX3D YRDC MRPL45 SYAP1 CDH23 PLS1 ETFA NRBP2 STX19 CEP97 SIM2 CTSW DNAJC5B STOM NXT1 PPP3CC COX5B MEGF9 UBE2I DYNLT1 NLGN2 GOT2 MSRA ACADSB OS9 NDUFAF2 CDK12 ALYREF CNOT6 ARFGEF2 CCNB2 SERINC4 CLCNKA MAF1 FSCB ADAMTS4 ABCA3 SAC3D1 ZNF593 GOT1 ERO1A VMP1 MYH11 PDIA4 ARL8B SCP2D1 STT3A TCP1 COL13A1 SEC11A FDXACB1 DDX21 RAB25 ATP5PD MCCC1 AAR2 SSR4 SLC4A2 CDC20 QKI LRRTM3 COQ7 MYG1 PRMT8 VPS72 NLK FOXO6 FLVCR1 TICAM2 PIEZO2 ARHGAP11A SNU13 COLQ YIF1B MVK ATP5F1B RAF1 SRRM1 BEST1 POLR2G NIPA1 LRRC59 SLC50A1 ATP7B SETDB1 PRKAB1 PDHX EIF4G2 EIF3B CCNB3 NUDT9 FBXO10 ERCC2 RBM8A ANXA8 PIM3 SLC39A6 NEURL3 MEMO1 RPEL1 KRTAP19-8 NANP SLC30A2 STRN MDH1B C1GALT1 ALDH1L2 AKR1B15 DRC8 ATP6V1H PSMA5 TPTEP2-CSNK1E PPP4R3C NHP2 LGALS3 MNMIP1 ATN1 FZD9 TTC1 GLUD2 GRINA ACLY KARS1 ROBO4 LIPJ PDLIM1 AFDN NIPSNAP1 AGRN TENT4B ALDH5A1 DENR NPRL3 AKAP1 EIF3I FOXP3 TCERG1L PATL2 METTL25 HMGB1 IMPDH2 NIT2 KPNA5 GMPPA DAB1 ZNF706 TRIP4 NCSTN EIF2S2 TMEM164 SERPINB10 TMX2 NUDT4B CPSF6 AK4 GHITM XYLT1 FBLL1 TNFAIP6 SFN UBE4B LDHD ELOVL3 ATP6V1E2 ETFB AQP4 TATDN1 FUBP1 SEMA7A SDR16C5 DR1 COPS2 CISD3 VAMP4 PSMD1 DDB1 ZNF296 ATF7 LMOD2 CACNA1E STX3 NDRG2 PRKRIP1 AMPD3 HAP1 MRPS26 PSMA8 ACADM POLR2B SLC51A ERMP1 PWP1 SFSWAP COQ2 ATPAF2 EPHX1 AURKB PHB2 GGT7 LOC127814297 ALG14 MEAK7 ATE1 NDUFS8 POLR2L TOMM20L LGMN CCT8L2 NAPG TXNDC17 RINL TSKU ACAD8 DGAT1 CTDSP2 HSPB2 ZC3H15 CCT7 MICOS10 SRSF6 FEZ1 COL25A1 UPF1 COPB1 TUFM ACSS1 QDPR STAB2 CCDC86 SRRM3 YJU2 NRDC TEAD2 BPTF ATP8B3 PABPC4L GP1BA MITF MYL4 GALNT17 EWSR1 NPEPPS CTSF UQCRQ DIXDC1 TRAM1L1 CDA ARHGAP42 PGD SEC61G PARK7 ATP6V0A2 SGMS1 PRIM2 ABAT CLGN ATP5MF TRMT5 HSPA4L COX6B2 HSBP1 ARFGAP1 SLC1A4 PDIA6 MTR TIMM21 TGIF2 CALHM1 ISYNA1 EIF2S3B EPPK1 AGPS PRKG2 PCF11 PFAS AACS TM9SF2 POLE3 HSD17B4 AK8 CROCC2 FITM1 NPC2 CCAR2 DRC11L R3HDM4 NUP155 FTL PSMA6 ZC3H14 EMC7 HARS2 TLCD2 NDUFAF6 DHODH PABPN1L SPTLC1 FASN LAMTOR2 SERF1B NDUFA8 ATG9B ZNRF4 ATP2B2 SNRPB NAA11 CBR4 BYSL MED15 PBDC1 HEATR5A CNOT2 LLPH CSNK2A3 KCNK18 CCNI2 OBSCN PRKAG1 SDC3 ZFAND6 SMYD2 H1-0 ACBD7 DUSP14 VCL KEL MRPS18A EPRS1 EI24 CRABP1 RAB22A PRLHR GAPDHS RRP9 STIM2 CLSTN2 UBE2K CNTN5 EHD2 TESC TM2D1 PRB1 SLC22A16 SNRNP35 HACL2 HMMR BDH1 ATP6V1C2 MORF4L2 ATP5PB MATK UGGT2 HPGDS MPC2 DDO PRSS16 CYB5A KDSR NYX MPC1L ACHE TMEM208 AFG2B
Column: 13395_2023_314_MOESM2_ESM.xlsx-Protein_coding-Human_ortholog
Caption: have identified 2848 protein-coding genes in the C. elegans body muscle tissue, corresponding to ~**1**  Additional file 2: Supplemental Table S1. Comprehensive list of transcripts identified in this study

Genes (1604): STK32A MTCH1 P4HB NEDD4 MCM7 LEF1 LMAN2 DDX4 FKBP2 HAP1 ARFIP1 GPD1L GPX2 GLIS2 SGMS2 STK40 MTR PTCH2 RGPD4 TECTA GPR156 CRLS1 SRPK2 AGRN BCHE KIF1A SLC39A11 EHD2 UBA52 P3H3 KLF14 PLEKHH3 TICAM2 CPAP BOLA1 SMYD2 YIPF6 ATP7B ETF1 GATB CACNA1E RHEBL1 PPP2R5D NENF PSMD13 RAB25 TCERG1L LRRC59 NOTCH3 ALDH4A1 SUCLG2 TMX2 PRLHR SNRNP35 RNF5 CNOT6 MKNK1 DDX60L PDHB MIPEP APMAP COA7 NXNL1 PLPP3 SLC5A3 SUCLA2 UGT2A3 RALB CTH LPCAT3 SPEG UTP14C PSMC2 TRMT5 PDIA3 NPC2 PPIE SLC35B2 EIF3G STEEP1 PHB2 ATG9B SLC22A16 ECEL1 MAP3K12 CCNB3 ABCA3 CTNNA3 TUFM SLC16A4 NDUFB3 EMC10 SEL1L3 SIN3A UFM1 PUM1 NCSTN UGCG AGPAT1 NAA11 NDUFA8 NUAK2 CTPS2 GOLT1A ITGA2B MT-ATP6 SMARCA4 DYNLL1 CASP8 TMED2 PRKCH FLVCR1 AK8 SRRM1 UNC119B CDC42 EIF3I GTF2B EIF4A3 MRPS33 HSPA9 SLC19A1 NMRK1 NIPA1 VMP1 CHCHD10 SERF2 CYB5A TRAPPC1 SPATS2L ARFGAP3 TTC27 CTDNEP1 SLC51A CASQ2 STIM2 SELENOT KDM4F FEZ1 CCT2 PRAF2 COX6B2 CDK5RAP1 RRAS2 PPP1R3G LSM14A CAMKK2 NCBP2L DYNLT1 SLCO5A1 ERP44 SLC30A6 TEAD2 POLQ RBM38 LGALS4 TNS4 GLRB GALNT17 THOC2 NAPG GNA14 MAPKAPK2 POLR1D YBX1 R3HDM4 DENND4A MDH2 CREB3L4 ATP13A1 BBX DNAH10 TBC1D8 FLNB ABCD2 GLUD2 PDIA6 XRN2 AACS RPN1 HSBP1 NRBP2 ATP5PD IFI30 MLF1 CSNK1E PLIN4 UPF1 GOT1 SFN PIGA SARS2 CLASRP KARS1 PRDX4 RCN3 SLC35A2 PIGK NDUFS5 TNFAIP6 ATP6V0C DUSP14 STX3 MEX3D SLC30A10 FOXP3 PRPF31 AKR1C3 LRP10 CPVL TMEM164 TRNT1 CNN1 GPAT3 PPP2CB HECTD3 GSTM2 SLC66A2 TMED10 POR SARAF CCAR2 SLC16A6 FAM3D AAMP CYC1 SFRP2 DDX21 ACTR3C YJU2 DDX6 TGIF2 ATP5F1B SMAD4 RYR3 ZNRF4 DLAT MYL4 ZFP36 LLPH GDE1 PKNOX2 BPTF VPS35 ATP2A1 MYH6 VARS2 DHRS1 PDCD6IP ACP1 SPTLC1 REV1 MT-CO3 HEATR5A PABPN1L TREH HUWE1 TECPR1 ATP5F1C MPDU1 XPR1 BCAT2 SNRNP200 SNRPB TCTN1 ATP6V0A2 HMMR ITGB4 UGP2 PMPCB TXN ELOC SGPL1 HSPD1 PAM GOT2 AKIRIN1 ACAP3 UGT3A2 HARS2 TAF15 PSME2 COX5A TNXB PSMB1 CHIC2 CTSZ SLC52A2 PRELID1 EMC7 PLA2G1B H1-0 TAF9 EED TMEM120A SLC12A6 SLC29A2 MRPS14 ATP6V0D2 AFDN FKBP8 UBE2G1 ERMP1 MYH11 AGK PLB1 NUDT9 GNB3 TPRX1 POLR3A KDELR3 NDUFS8 SNRPD1 TLN1 KLRF2 GP1BA SLC39A7 STOM BCL2L1 TIMM8B TRAPPC8 TMED1 PAFAH1B1 CRABP1 TRUB1 NEFH TRIP4 FNBP1L RAB7A BACE1 DDX46 FUBP1 FBP1 UGGT2 SEC11A OGDHL SPCS3 AKAP1 GTPBP1 CDNF SLIRP MAX ARIH2 RAB1B ZMAT2 CNOT9 RPLP1 SEC63 GLG1 CPNE1 BBC3 DSTN CCNI2 MRPL50 ELN KPNA5 TNNT1 GNAT3 BEST1 CCNA2 SNU13 ATP4B STAR G3BP1 PJA2 ACSS1 RP2 TMEM39B ADHFE1 LGMN OSGEPL1 MYL12A GLA PICALM ALDH3B2 HSH2D RAF1 DHTKD1 RBM25 ARPC4 TFPI RBM14-RBM4 PIGB TOMM7 LAMC1 HACL1 HECTD1 MAGIX PCSK7 GUCA1C ABCF2 PFAS ALYREF UBE2K ALDH7A1 ATP13A2 PSMD2 TIMM17A NPHS1 PHKB YIPF7 GLRX3 RPLP2 CKAP5 LRRTM3 HSCB KIF5C CS NLK CNOT2 DCAKD PGA5 TXNDC17 ARFGAP1 CRTC2 UBE2V2 SPEN POLE3 MCM6 PNO1 CRIP2 UPRT PLBD2 KCTD2 CAPZA3 ADAM32 FBXO32 SLC1A4 PRPF38B PAPLN HSF2 MRPL11 RMDN3 RAPSN COPS6 GYG1 SRPRB ZNF660 SEC24D TCP11X2 PPTC7 APLP1 PHGDH MAN1B1 NASP TRIP11 FKBP11 SHH ATP9A CORO7 NDUFB8 UBL3 TMEM234 CDC34 SGK1 SLC37A1 LPO CTDSP2 SNRPC NDUFB11 DARS1 UQCRQ FBXO10 PAK2 PEF1 OS9 ATP6V1D FRS2 FUNDC2 SPCS2 ZFPL1 DPH3 HNRNPA0 MYL2 CAND2 SNX5 PPA2 B3GALNT2 MTHFR MED15 LARP1 RIDA LGALS3 CHADL PSMB3 HK3 SDHC RNASEK KCNK18 SLC12A8 EIF3B MIMS1 SCP2D1 TRIM23 UBE2G2 ACAD9 ENO2 FAXC EIF4H PPP1R11 IGF2BP1 TLDC2 MLLT6 IDH3B ZFYVE28 PIEZO2 ASRGL1 SEC61G WNT3 C1GALT1 SRPRA FDX1 TECPR2 ABAT TRIM59 SEC23B REEP6 THOC7 PRMT5 FLAD1 STAB2 ADSS2 HNRNPM UBA7 ADGRV1 ETFDH CNDP1 ATP5MC3 TM9SF2 GAPDHS KCNB2 ANP32D GFM1 SLC39A6 STRN PER1 TBC1D3E GNAL ADCY1 TIMM23B SRRM3 DEPDC5 MATK LSAMP PSD4 EIF4E1B FADS3 NONO ZDHHC5 ACSL5 SERF1B MCFD2 DAB1 SFTPA2 COPZ2 GOLGB1 MNMIP1 PGM2L1 IVNS1ABP RBM23 HDLBP ETFA VPS25 HSD17B4 PPM1G PSMA4 SPARCL1 NOP56 FZD9 NXT1 BCAP29 UBE4B PCSK2 EEF1A1 YIF1B CWC15 ME2 WNK3 CAMK2B SETDB1 CALCR SLC13A4 POLR2G PGLS DNAJC10 PSMB2 ATP10A CYB5R2 GLIPR2 EMC8 SEC61B RASA1 RBM8A NYX BEST3 TUBA3C GLIPR1L2 ZMIZ2 CNTN5 TMA7 ENTPD6 RBM3 COX4I2 TMEM98 ATP6V1H ABHD12B ROGDI RPS27A ATG101 SEMA7A TYR DPP9 TLCD2 FBXL2 LMNTD1 SYT13 LPGAT1 LSG1 PSMD3 TBCC SLC38A12 CLPTM1L COQ2 PSMC1 NDUFAF2 SSBP1 NDOR1 CKMT1B CLTCL1 HM13 ATP6V1B2 ANGPTL7 MUC6 PARK7 G6PD SSNA1 OLA1 SCAMP3 HSD17B10 TENT4B LIPJ TRAM1L1 THSD7B ATP6AP2 GABARAPL2 ATG7 LEMD3 PLOD2 APEH GLUL PRSS16 NARS2 NEURL3 NLN PRIM2 SENP7 UBE2I PSMA5 TIMM9 UQCRC2 PKLR ARL8B CBR4 GOLIM4 COL11A2 PSMC3 ENSA CPT1B IMPDH2 EVI5L UCKL1 NOVA1 TXN2 PFN4 BOC NPR1 ABHD16A SNRPF MAF1 CROCC2 QTRT2 SGTB UBE2J2 HDDC3 SLC25A13 SPTA1 GANC TMEM184C ERCC2 USP13 ATP6V0E2 IDH3A TJP1 RAN UBQLNL MDN1 DNASE2 PBDC1 SLC6A9 RPEL1 NDUFAB1 GRIFIN EIF5 YARS1 COG3 BCAS3 NDUFS2 POLR2L TMED9 NDUFB4 HDAC6 MYO1C EMC4 GPD2 UBE2D1 EMC1 RAP1GAP2 SLC3A2 DIXDC1 VCL NXF2 PDHA2 POMGNT1 HSPA1L BDH1 SCG5 AMPD3 NDUFS1 EPC2 PKP3 PRPF8 GALNT7 ATP5PB MXD3 PSMD6 MAGT1 LYPLA2 MOB2 CDC20 AAR2 NUTF2 MBOAT4 HACL2 HSPB2 PPP1CC PTGES3L PSMD1 SLC33A1 FARS2 SYF2 AMT PSMB9 C1QTNF9 NAA15 YRDC QKI OST4 CLSTN2 PTCHD4 CLPP CHMP1B NCLN SGCB SGCE RNF112 ACSL3 COPS2 ALDH5A1 GTPBP4 ADK TXNL4B MEMO1 AGPS TBC1D2B MT-CO1 PPIAL4C ETFB AQR TPT1 KLF12 QSOX2 JPH4 UQCRHL CCS CNOT3 SAC3D1 SELENOI POTEB DENR DAPK3 TDO2 SLC10A5 TBCE PPP2R1B TMCO1 DDO ISYNA1 AXL SSR1 PRKX ENDOU CANT1 OAZ2 ATP5F1D APRT PRTFDC1 HNRNPUL2 H2AZ1 PPP1R3C SPCS1 ZNF831 JAGN1 NADK2 SNRNP27 CCKBR COX5B DND1 NDUFB9 PDHX FBXW7 TM9SF4 CAV2 DTYMK STAMBP AZIN1 ATP6V1C2 HADH TOMM20L MT-CO2 DPP7 PLCB1 PCCA RER1 ACACA ALDOB AQP4 TMEM258 SCD5 MOXD1 UQCRFS1 EAPP STT3A LSM10 COL13A1 PRICKLE2 CAMKMT COPB1 SNAP29 SFTPD EFTUD2 PRPF19 EEF1B2 MTIF2 BLTP2 KRT3 FAF1 DRC11L HRC SPAG6 CDK12 SYAP1 BDP1 DLD SDC3 PABPC1L2A PRDX6 ALDOA TACO1 COLQ ATP5MGL GAB4 MBNL2 PTPRA HPGDS CHMP4A ATG5 NOB1 SLC39A13 ACO2 NEMP2 MUC12 GTF3C1 ASPHD1 BCKDHB AIFM1 PSMA6 PCYT2 MPC2 UBE2NL SLC25A33 TPR OTOL1 HSPA4L LGALS7 CPSF6 HACD1 CGN IDH2 ARHGAP11A TM9SF3 DYRK4 PNPLA6 LIAS TMEM147 PRKAG3 CELF6 POLR3B COQ3 CPT2 DDRGK1 DOHH SIM2 KCNK7 SBSN GFPT1 PRB1 KEL TIMM21 ZMPSTE24 ACADS SRSF9 EPPK1 CCT3 TNNT3 CLCN5 RANBP6 IQSEC3 PLAA SDR16C5 PRKD1 LMNB2 GTPBP6 SNRPD2 NHP2 NUP85 YIPF2 ACTN4 PDLIM1 INSR SPOCK1 RRAGD PCCB CD109 NUP153 PDE8B SCARB1 STON1 RHCE SLC35F4 KHDRBS3 TIMP4 TGFBR2 SPNS3 TMEM167B DNAJC12 ZNF501 DNAJC5B NUDT4B CREB3L1 SLC30A2 CLCNKA RRP12 LMBR1 RBFOX3 DHRSX PPM1D PCK1 DDX5 SBNO2 ZNF296 TSKU FES DDOST HMGA2 ZFP36L2 ATP8B3 MPHOSPH10 ZFAND6 PPIC MTRR NPEPPS UNC50 MRPL45 MORF4L2 SCPEP1 TESC EIF5A CIAPIN1 ZC3H15 SCAP PSAPL1 RCC1L UBE2H SLC31A1 TTC7A DR1 ITPKB BYSL LRP8 EIF3CL NDUFA2 CFP ADIPOR2 LAMB4 FITM1 UBASH3A HCN3 XPO1 WBP2NL MTMR2 HIBCH FRMD8 DERL1 CTSB NUCLEOLIN MITF WDR43 FBXO45 MKRN3 SLITRK2 ACHE UQCRB IARS1 NOP10 STRIP1 TMEM185A CTSS MUC16 MGMT ACLY WARS1 NFE2 NIT2 PITPNA PRKCSH CNOT1 PIGW PRKAG1 GHITM DAD1 SLC25A4 EIF2AK2 PATL2 CHMP3 COL25A1 DIMT1 SMARCB1 SERBP1 NDNF TCHH NRDC LCLAT1 PLS1 TMEM68 SSR2 BNIP3L ANTKMT CLTB UNK SYDE2 SNRPD3 SERP1 KCTD20 DLST CA4 TM2D1 MAT1A PRMT8 SLC7A9 CALML3 MARCO TAF10 CCT7 PGD TNPO2 POP7 SLC4A2 CAMTA1 ZNF593 GBA1 MED6 SDHA TMEM208 TPI1 LAMTOR2 IREB2 PIGQ LUC7L3 PWP1 ST7L ATP6V0B BRK1 RHOG ELOVL6 PTPRJ TMX4 PIWIL1 CNEP1R1 PDGFA NUCB1 FKBP15 CWC25 PNMT FKBP1B HEXD SERINC4 ERO1A PRKAB1 NSUN2 BANF2 MMEL1 METTL13 OXCT2 ELL TPM2 PPP4R3C EIF1AX PRKG2 FRK SNX1 NSRP1 TMED8 UHMK1 MCCC2 MDH1B POLR2F MARK1 VASP CISD2 SDF2L1 TAGLN2 MRPS21 MRPL36 PSMA8 ELOB NR1H3 HMGB1 HNRNPK LIG4 SLC12A9 SSR3 FBLL1 ROMO1 HYOU1 GPI SYVN1 GRPEL2 RAD23A NOMO3 ROBO4 LTBP4 SLC7A6OS CRKL SLC35F6 PIP4P2 TMEM38B PDIA4 ITGB1BP2 NOP9 ALG14 TKTL1 BICD1 CCDC97 PRKRIP1 XYLT1 ATP6V1A ADCY9 BTF3 NDUFA5 FTL PFDN6 ATP4A GMFB SSR4 PTPN20 CSNK2A3 LIMD1 MEGF6 PCF11 ITGBL1 NPDC1 LDHD ALDH1L2 DDX10 AGR3 ZNF706 NCOA5 EPHX1 ULK3 TTR KLHDC3 ALG3 HNF4G HSD17B3 FNIP1 ATP5MF SLC6A17 NUP155 RIOK1 PRPF6 MCOLN2 XRN1 GBA2 SPOPL CLEC4G HRNR MBTPS2 ZNF277 FH MYRF PRPS1L1 PSPH ATE1 SHMT2 ENPP7 ATP6V1E2 GMPR ZYG11A GTF2H4 TPBG MRPS18A RACK1 ATP5IF1 PPP6R3 TPST2 LAP3 SF1 PEBP4 MTMR4 BSG EP300 ABCG8 TXNL1 TCP1 TTC31 EPS8L3 ACADSB SURF4 ARHGAP42 LSM8 AMFR UBAP2L LMAN1L GALNTL6 TENT5D COX17 TATDN1 SLC20A2 SPDEF RINL RSL1D1 COA8 RPA2 ZNF827 MED20 PSMA3 SLC41A3 ZCCHC8 MSI2 DDX18 ATP6V1B1 VASN PPP3CC DPY30 EDF1 TIAL1 NPRL3 FSCB LEPROT ANXA8 GALNT4 TRAPPC11 ATP5F1A XBP1 PATJ PABPC4L ING2 PET100 ABCC10 CEP97 NDUFAF6 GSPT1 RRM2B DDX39B COG1 DES CDCP2 NDUFV1 ANKRD13C PFKFB1 AHCYL1 MEGF9 CCNB2 ATN1 UBXN2A COA1 EHHADH TPRA1 DNAJA4 CDA NIPSNAP1 RDH13 NMD3 NDRG2 SIGMAR1 CCT4 MICOS10 USP11 GLRX2 STX19 PDIA5 PSMD7 ECHS1 QDPR VAMP4 WWP2 NANP SLC8A1 MAP1LC3C UGT3A1 PHACTR3 CNIH4 SDHAF4 PTPRD DGAT1 GDI2 EPRS1 VDAC1 EIF2A ABCB10 SLC25A3 GGT7 PSMB4 ADAD1 CST6 SLC50A1 MMADHC RIOK2 ACAD8 SLC39A2 NTRK1 POLR2I ACSF2 RBM22 LPIN1 ACADM CALR3 RAB22A ANXA6 SETBP1 CLEC12B ENDOV ADAMTS4 ADRM1 SEC61A1 KIFC1 YWHAE ZNF622 NDUFV2 NDUFS4 NUDT11 ENTHD1 KIDINS220 MGAM2 P4HA2 TMEM165 EIF4G2 PYM1 OTUB2 PSAT1 MMAA GCHFR EXOSC1 SRSF3 EMC3 COQ7 EIF3A BCS1L ATP2C2 THADA PPIAL4F UNC45A L1CAM EXOSC3 CACFD1 WARS2 RBFOX2 KLHL18 MT-ND1 ZC3H14 EIF2S1 TTC1 TSR1 EI24 SLC35B4 NDUFB10 CDS1 UNC13B ASCC1 DENND6A DHODH DRC8 PRKAR2A TNNI1 COL15A1 CMTR1 CDIPT PCNA CISD3 ACAT2 GDF5 LAMA2 COPA CNOT4 PSMD12 VMA21 RRP9 ABCB6 KCNU1 MCM2 PYGB MPPED1 PIGL MRPL3 ASIC5 GMPPA CERCAM SAR1A PSMB8 SERPINB10 SPSB2 RDX PURG TAT MT-ND5 C1QBP HINFP ACBD7 PPP1CB CCDC86 SLC17A4 PITHD1 NSA2 TRIM3 GYS2 ARFGEF2 VPS72 CDH23 ABCD4 CPN2 PRSS2 TMEM50B NOTCH4 HTR5A ARPC2 MMGT1 EIF4A1 CALHM1 CLGN PRELID2 RPN2 ZRANB2 SCCPDH SARDH SGMS1 CCDC136 PARS2 AEBP1 ACP4 SDHB KBTBD4 PNP EIF2S2 BRIX1 KIRREL3 ITFG1 PAICS NUP210L FOXO6 NLGN2 SUN3 FASN ASMT RNF175 TSLIG1 OBSCN DDX52 DNAJB9 ERCC6L ARHGEF25 POLR2B TIMMDC1 TYRP1 SLC16A9 ELOVL3 RPLP0 TFAP4 NOP58 FOXM1 PIM3 AKR1B15 CYB5B NAPB RPL37 CCT6B AFG2B GRINA ZCCHC13 ATP6V1G3 KDSR PLBD1 TRMT13 MYG1 CTNNAL1 TNFAIP3 FAH GAPVD1 MT-CYB NDEL1 AURKB FAAH2 NFKBID MPC1L NCAPD2 CSTF3 CCT5 NDUFB5 METTL25 GALT AK4 PLXNB3 MAEA SEC62 METTL18 SDHD GEMIN7 IGSF10 KRTAP19-8 MRPL39 DCUN1D1 DDB1 SFSWAP TGDS BPIFC MEAK7 ALDH6A1 ZIM3 CDC50B MVK LMOD2 TENT2 DAG1 DEGS1 PTPRN2 MMUT ATAD1 TALDO1 SLC15A4 MUC4 GCN1 PHB1 ACTR1B CWC27 PIN1 ATF7 SND1 ALKBH7 GALNT14 EWSR1 HPD MCCC1 CTSF KXD1 MSRA GTF2F2 FA2H SELENOF RBX1 NDUFA12 PHYKPL CTSW MEP1B CCT8L2 NDUFA10 UBD CES1 PSMC4 MT-ND4 ARID1A TBC1D25 MRPS26 PNPLA1 RRP8 SNX9 RAB2B EIF4ENIF1 SRSF6 TECRL WDR44 GOLPH3L UFD1 FDXACB1 ATPAF2 ATP2B2
Column: 13395_2023_314_MOESM2_ESM.xlsx-Protein_coding-Name

Paper: PMC9979539
